Gene lists read by software from the paper's tables and supplementary files (Rummagene). Names were converted to human gene symbols, whatever the organism studied; row order is not kept.

Genes (7): C7, C5, C2, C3, C4A, C6, C9
Column: v1.xml-Table_1-Ensemble

Paper: PMC8021599
